Paper: PMC9018517
Source: Rummagene, which extracts columns of genes from supplementary tables. Genes are given as human symbols even where the study used another organism, and not in the table's order.

Column: v1.xml-Table_1-Gene
Genes (9): FOXP3 AIRE ICOSLG MICA IL17RA IL4 IL17A IL1RN MIF
